Paper: PMC3828411
Source: Rummagene, which extracts columns of genes from supplementary tables. Genes are given as human symbols even where the study used another organism, and not in the table's order.

Column: pone.0081893.nxml--Unnamed_0
Caption: of alcohol related genes and the expected size of PCR products are described in **Table 1**  Primer sets used for RT-PCR analysisADH4ADH5CYP2E1CATALDH1A1ALDH1A2ALDH2GAPDH
Genes (8): ADH4, ADH5, ALDH1A1, ALDH1A2, ALDH2, CAT, CYP2E1, GAPDH
